Paper: PMC11514493
Gene lists read by software from the paper's tables and supplementary files (Rummagene). Names were converted to human gene symbols, whatever the organism studied; row order is not kept.

Column: Table_1.XLSX-Sheet1-Predicted_potential_miR-191-5p_targets
Genes (253): SLC39A9, SNX7, PTPRE, BEND4, GAN, ABTB3, PPCS, FUBP3, BORCS6, IL1RAPL1, PCGF3, ERLIN2, FKBP5, DNAJC6, RAD51B, TBC1D24, AP1G1, RRP15, NR2C1, ANKS1A, TDRD10, HRK, SALL3, FUT9, ERCC6, DLX1, TRAK2, UBR2, SOX4, ONECUT2, PAK3, GAS7, SETD4, EGFR, SERTAD2, IFFO2, CBX2, RNF139, TBC1D15, LGALS8, PRP4K, RAB39B, RWDD3, TMEM182, GDAP2, LHX3, SOX1, YIPF4, SEC31B, SHISA6, RAB29, RAB11FIP4, FBLN5, RBPJ, ZC3H10, UBIAD1, BRAP, USP34, CDPF1, SLC35B4, OTUD7A, S1PR5, WWOX, ZNF318, ADARB1, STXBP4, ACKR3, TBPL1, SLC39A13, ZNF362, PPP3CA, HLF, TMEM213, DNAL1, TBL1X, KRR1, KANSL3, SH3PXD2A, SLC35B3, PPP2R1B, ATAD1, DCUN1D5, BRI3BP, CDC7, WASF3, CIAPIN1, LRRC49, SAP30L, COL27A1, SYNJ1, HDX, AFF2, ZNRF2, CXXC4, SHANK3, LDAF1, GPATCH4, HUS1, ZHX2, LYL1, PRKCQ, ZBTB16, GPRIN3, IL6R, PPFIBP2, HECW1, GNA15, GOSR1, TYW2, PDE4A, DCBLD2, NPAS3, NRCAM, SREBF1, SEPTIN2, TTLL9, RAB19, STK32A, KCNJ12, DCP2, TRPS1, ZNF41, HDAC9, RIMS1, AGO4, DMD, ANKRD13A, DNAJC30, FAM91A1, BTD, GPATCH2, ANKS4B, BCL7C, NAALADL2, KCNA7, EXOC5, FBXO30, USP6NL, JPH3, POU3F3, TLL2, PCYOX1, SPAG16, NCAN, RAB4A, CCNY, ARFGEF3, HAUS5, RABGAP1L, EPHA7, ZBTB44, MSI2, RBPMS2, TCF7L2, SNX8, SLC30A10, CDH24, PPARD, SRXN1, CRY1, KCNQ5, PKN2, CHD2, SPATA22, ATPAF1, ATXN7L1, SNX19, CCDC93, IYD, LRIG2, SLC28A2, HDDC2, RALGAPB, CCDC63, TMEM183A, UBE3B, LRATD2, PRKAG2, ZBTB4, MAB21L1, FOXJ3, RIDA, CPZ, ATG2B, REEP1, TRIM66, AMER2, TRAPPC10, HDAC4, CDK12, TFB1M, NUP50, SATB2, ADAM22, RREB1, ZBTB5, TGIF2, TXNL4B, OTUD3, OXSR1, GIPC2, CMIP, TMEM102, DR1, SNX13, MAP3K12, USP1, CDKN1B, BDP1, EXOC3, ITGB1, LBH, RIT1, BFAR, STRIP1, DHX57, TMEM270, AK4, GARNL3, RIGI, CDK13, HOXC5, LUZP1, SCRN3, CAMKK2, EMX2, GRIA1, DENND6A, DUSP7, AMMECR1L, FHIP1A, SLC35D1, SPTLC1, CNTNAP5, SLC25A15, PAN3, ZNF304, PHACTR2, AK2, NEURL1B, GALNTL5, ASPH, ARRB1, RBMS3, FGFR4, SLC12A9, ENAH, LIMS1, LMTK2, ASXL2, SH3BP1, GLI3, CCDC85C

Column: Table_1.XLSX-Sheet1-Unnamed_1
Genes (152): GATAD2A, LMTK2, EML5, LBH, EFR3B, COL27A1, KCNB1, HPS1, TOR1AIP1, ABLIM1, UNC5B, TAF7L, FAM217B, ZNF362, WFDC5, HSH2D, PLEKHM3, TCF7L2, TGIF2, UBXN2A, PFKFB3, NAALADL2, RBM4, MPDU1, SALL3, CREBBP, FIBCD1, BICD2, PDZD2, TRAPPC12, ODAD4, TCF3, SUGP2, CHMP2B, NPAS3, RPN2, AMMECR1, TEX15, ADRA2B, ANKS1A, SLC39A13, RIMS1, MBTD1, AJAP1, BRMS1L, MAML2, ZCCHC24, NDST1, FLT1, CAPZA1, FRY, CEBPB, PCDH7, BCL2L14, DENND4A, COPS4, CALN1, POFUT1, PPARGC1B, EMX2, PPP1CB, CRH, RFLNB, CMTR2, RDH10, GRAMD2B, BEND3, ATG9A, TNKS, HDAC1, PALS1, CRKL, MAP3K1, FAM120C, WASF2, JCAD, IKZF5, PHETA2, DUSP7, PHACTR2, TRAF6, PLPP6, USP31, CCNT1, LIMS1, B4GALT6, CCR9, LRP4, PCTP, SMARCD1, P2RY1, SFMBT1, TMEM80, POLK, LYL1, NRCAM, BTBD19, HEY1, KNCN, MSI1, ZBTB21, PLCD1, POC1B, CENPV, RCCD1, CEP41, POU4F2, GLYR1, CDC14B, SOX4, SLC7A1, TFCP2L1, HOXD8, ATXN7L1, ARHGAP39, CDC42BPA, MACROD2, FAM78A, ARL6IP5, TSPAN13, HEATR1, AKT1S1, SS18L1, AFF2, ZNF516, CTR9, YBX3, KLHL29, CFC1, TBC1D14, SMIM15, ENOX2, BEND7, QSER1, NCR1, RCC2, LIN54, RICTOR, HESX1, CTDSPL2, KRAS, CKAP2, CABLES1, ABR, NPAT, LMO3, RNF139, HSPA13, AP1G1, HARS1, IGF2BP1, CCDC57

Column: Table_1.XLSX-Sheet1-Unnamed_2
Genes (262): LOC124903496, MDM4, PLAG1, SLC39A13, CBFA2T3, BRD7, ENDOV, NCOR1, AZIN2, MORF4L2, PCYT1A, COL27A1, TGIF2, FAM78A, ABCC4, CDHR1, AP1G1, DOCK1, TOR1AIP1, CARS2, SEM1, ZNF664-RFLNA, ZNF362, AKAP5, TSPAN13, DDHD1, MISP, RXRA, MFHAS1, GMFB, ZDHHC2, RDH10, SATB1, SLC6A12, USP42, HLCS, SH3PXD2A, SMARCD1, SAMD5, PPT2, SMC1A, LOC124900163, HEY1, ZNF154, ZXDC, CFDP1, DUSP7, SSR1, RCC2, COL11A1, SIDT2, KIAA0930, CEBPB, MAP4, DCTN4, MYNN, FICD, TRDMT1, PXMP4, TSC1, CEP350, GORAB, ZNF275, FRK, MAGEH1, CSNK2A2, CEP164, NCBP3, RPL23, C5orf34, CYTH2, RAMACL, NAV1, LIMS4, ISCU, CENPV, FUBP3, BCL2L14, HSPA13, IFFO2, RABGAP1L, LHX9, POLA1, PLCD1, TUBGCP3, MICALL2, AOPEP, CALCOCO1, CEP57L1, HOXD8, DNAJB6, TUSC3, PLXNA4, LBH, YBX3, CDKL1, ZDHHC24, MPDU1, SHANK3, USP31, MYRF, PRKAR2B, LRRC47, NKX6-2, MAP3K1, ANKS1B, BEND7, USP18, LRRK1, MOSMO, MRPS35, FAM227A, TBC1D14, PPP1CB, N4BP2L2, RPS6KA5, PLA2R1, SNX6, TENT4A, TYW1, ZNF431, SOX4, SEMA4F, SSX4, SLK, CBLN4, GATAD2A, CRH, MROH2A, CAPZA1, NOTCH2, SP3, SSX4B, CCNI, PLPP6, RSU1, FIBCD1, QSOX1, ARHGAP39, HFM1, KSR2, DTD2, CRIPT, SGPP1, STOM, KDM2B, HIF1AN, CEP20, MAP3K12, STK39, NTRK3, ADO, FAM153A, CRKL, FUT2, UNC5B, RFLNA, VPS33A, LPIN3, UBAP2, RIMS1, MIGA1, IQANK1, BCL11A, TMEM178B, BTBD19, RHBDD1, KCNK9, PHACTR2, DR1, CAND1, SYT15, SYT15B, BRMS1L, PSMF1, ERICH1, MPST, SCN1A, CPNE3, SLC5A3, HACD4, PACRG, DCDC1, EMX2, TRIM9, JCAD, CD84, PDZD2, SEPTIN5, BEAN1, TMEM255B, CLEC4F, LONRF2, SH3TC2, ADAMTS17, RNF139, CCNT1, TMC7, SMARCA4, TMEM26, PITPNM2, HDGFL1, CHMP6, B4GALT6, RDH12, AJAP1, TTC23L, VPS72, NPAS3, QSER1, C20orf173, CREBBP, L3MBTL4, TCF7L2, BICD2, P3H1, QKI, EVC, FSIP1, SCN3A, GLYR1, PGGT1B, COPS4, COA7, CHST9, SS18L1, PEX26, PDLIM5, SLC7A1, IGF2BP1, ABR, MACROD2, CAMSAP2, TIMP2, NPAT, LIN54, SPG7, CAMK4, FBXL17, C3orf80, MSI1, PPARGC1B, PHF3, MS4A4E, AKAP6, PDE1A, SPAG16, PDGFC, ASTN2, ZCCHC24, NRCAM, OR52A1, TP53INP1, BCKDHB, SMIM10L2A, NDUFA10, SYS1, AMMECR1L, EFR3B, CDK5R2, TCTN3, HRK

Column: Table_2.XLSX-Sheet1-top_of_specific_gene_candidates_in_pigs
Genes (22): ITGB1, ZHX2, PPP3CA, HDAC4, LGALS8, ADARB1, SREBF1, TRPS1, SATB2, WWOX, CDKN1B, IL6R, PRKCQ, PAK3, PPARD, DMD, FKBP5, CIAPIN1, ARRB1, EGFR, HDAC9, RBPJ

Column: Table_3.XLSX-Sheet1-specific_gene_candidates_in_pigs
Genes (59): ACKR3, AK2, ADARB1, DCUN1D5, ERLIN2, MSI2, HDAC4, GNA15, HDAC9, ZBTB4, IL6R, TBL1X, IL1RAPL1, SNX8, CXXC4, DMD, ATAD1, USP1, FGFR4, TBPL1, WASF3, RBMS3, TRPS1, CIAPIN1, RAB29, HLF, ITGB1, RBPJ, EGFR, CAMKK2, HAUS5, PDE4A, PPP3CA, ARRB1, GLI3, PAK3, CDKN1B, SATB2, FUT9, WWOX, TBC1D15, SREBF1, EPHA7, PRKAG2, OXSR1, ASPH, PPARD, YIPF4, CDC7, ERCC6, LGALS8, BFAR, ZBTB16, FKBP5, ZHX2, S1PR5, DLX1, PRKCQ, ATG2B
